Paper: PMC12893108
Source: Rummagene, which extracts columns of genes from supplementary tables. Genes are given as human symbols even where the study used another organism, and not in the table's order.

Column: jciinsight-11-177656-s216.pdf-4-Unnamed_0
Genes (5): ATP5PF F2 F3 F5 ID1

Column: jciinsight-11-177656-s216.pdf-5-KIF11
Genes (9): CDH5 CLDN5 FLT4 FOXC2 GAPDH LYVE1 PDPN PROX1 TJP1

Column: jciinsight-11-177656-s220.xlsx-Fig_8d-Unnamed_0
Genes (9): CDH5 CLDN5 FLT4 FOXC2 KIF11 LYVE1 PDPN PROX1 TJP1
